Source: Rummagene, which extracts columns of genes from supplementary tables. Genes are given as human symbols even where the study used another organism, and not in the table's order.

Genes (80): ACSL1, ADCY3, ADH7, ADIPOQ, ARSB, ATP5F1E, ATP6V1A, ATP6V1C1, BIRC2, C1QC, C1S, CACNG2, CAMK2D, CBL, CCND2, CD55, CD8A, CDH1, CHUK, CNOT8, COX7A2L, CTNNA1, CTNNA2, CTNNB1, EGF, FGF21, FOS, G6PC2, GPAT4, GPR83, HLA-DPA1, HLA-DQA2, HLA-F, IFNA4, IL12A, ITGA6, KRAS, LAT, MYH9, MYL9, NEDD4L, OR10A2, PDE3A, PDE7B, PDGFD, PDGFRA, PEX3, PIK3AP1, PIK3CG, PIK3R3, PLCB3, PLCG1, PPP2R1A, PRKAG1, PRKCB, PTPN11, RALGDS, RASGRP4, RDH5, RPL17, RRM2B, SEMA5A, SGCD, SLC25A31, SMAD7, SNRNP40, SRC, STEAP3, TBL1Y, TBXAS1, TNR, TP53, TRADD, UGT2A1, UQCRFS1, VHL, WASL, XCL1, YWHAE, YWHAH
Column: Data_Sheet_2.xlsx-Table_S9-Unnamed_59
Caption: of DEGs is shown in Supplementary Figure S1, and all DEGs are listed in **Supplementary Table S1**  Click here for additional data file

Genes (79): ACAP3, ACTN4, AGRP, ALDH1A3, ANAPC13, ARHGDIB, ARHGEF11, ATG5, ATP5MC3, ATP6V0C, C3AR1, CALML5, CAMK2G, CASP9, CCNB2, CCND1, CCNE1, CD47, CD8B, CDK4, CHKA, COX5A, CXCL2, CXCL5, CYP1A2, DAG1, DNTT, E2F3, GABRQ, H2BC12, HLA-DPB1, HLA-DQB1, HSP90AA1, IFNA2, IL9R, LDHA, MAP3K2, MAPK13, MYH8, NFASC, NFATC2, NFKBIA, NLK, OR10V1, PAK1, PAPOLG, PDE5A, PEX6, PIK3CG, PIK3R1, PIK3R3, PIP4K2C, PLA2G4A, PLCG1, PNP, PPP1R12A, PPP2R1B, PPP3CB, PRKAR1A, PRKCA, PRKCB, PRKX, PRPF31, RAF1, ROCK2, RPL15, SGCG, SHC2, SHC3, SLC27A6, SOCS3, SYK, TCIRG1, TP53, TUBA3E, UGT2B10, UQCRC2, WNT5B, YWHAH
Column: Data_Sheet_2.xlsx-Table_S9-Unnamed_60
Caption: of DEGs is shown in Supplementary Figure S1, and all DEGs are listed in **Supplementary Table S1**  Click here for additional data file

Genes (75): ACTN1, ACTN2, ADH6, ALDH3B1, ARAF, ATP5MC2, BAD, BCL2, C3, CACNG3, CAV1, CCNB1, CCND1, CDK5R1, CDKN1B, CHMP5, COX10, COX8A, CSF3, CXCL11, DCC, DNM1L, E2F2, E2F3, FGR, G6PC1, GJA1, GNS, HLA-DQA1, HLA-E, HMGCS2, HSP90AB1, ICAM1, IPPK, KCNMB1, LTB4R2, MAP2K1, MAX, MOS, MPL, MYH11, NFATC1, PDC, PIK3R2, PLA2G4E, PLCB3, PLCB4, PLCG2, PLG, PLPP1, POLD4, POLR1B, PPP3CA, PRKACA, PRKAG1, PRKAR2A, PRKCA, PTEN, PTTG2, PXMP4, RIGI, RPL36A, SGCA, SIAH1, SNW1, SV2A, TAP1, TCF7L1, TGFB3, TNF, TP53, TPM3, UGT2B7, VEGFD, YWHAG
Column: Data_Sheet_2.xlsx-Table_S9-Unnamed_61
Caption: of DEGs is shown in Supplementary Figure S1, and all DEGs are listed in **Supplementary Table S1**  Click here for additional data file

Genes (78): ACTN4, ADCY2, ADCY5, ADCY8, ALDH3B2, AR, ARAP2, BCL2L1, BTK, C1QB, C3AR1, CALM3, CALML3, CAMK2A, CARD11, CCND2, CD44, CDKN1A, CLDN10, COX7C, COX8A, CREB3L3, CRK, CTNNB1, CXCL6, DCC, DDB1, DHX15, DUSP10, E2F2, E2F3, EHHADH, ERN1, G6PC1, GNAI1, GNAQ, GNB3, GUCY1A2, HBEGF, HLA-DQA2, HLA-DRB1, IFNA1, IL1B, ITGA2, ITGA8, KCNMA1, KIR2DS3, LAMA2, LILRB3, MAP2K1, MAP2K2, MAP2K7, MYC, MYH10, MYH3, NRXN1, OR7A10, PEX10, PGM1, PIK3CA, PIK3R1, PIK3R3, PIN1, PLPP2, PNPLA4, PPT2, PRKAR1B, PRKCA, RPL12, SMAD6, SPRED2, TAB1, UGT2A1, UPP2, UQCRC1, YES1, YWHAE, YWHAG
Column: Data_Sheet_2.xlsx-Table_S9-Unnamed_62
Caption: of DEGs is shown in Supplementary Figure S1, and all DEGs are listed in **Supplementary Table S1**  Click here for additional data file

Genes (73): ABCD2, ACTN1, ACTN3, ADCY1, ADCY5, ADCY9, AGTR1, ALDH1A3, ATP5MC1, ATP6V1E1, BIRC2, BMPR2, CACNG2, CALM3, CCR2, CDC42, CFD, CLDN8, COX7C, CREB3L3, CREB3L4, CTPS2, CYP3A43, DAG1, DET1, DNASE2, DNM1, E2F2, EGF, FER, FGF9, FHIT, GNAQ, GNAS, GNB2, GPI, HLA-DPA1, HLA-DQB1, HSPA8, HTR2A, IFNA5, IL1R1, IL6, IQSEC2, IRS1, LAMA2, LYPLA2, MAP2K6, MAVS, MYH2, NLK, OCLN, OR13C5, PAK2, PGR, PIK3CA, PIK3CB, PIK3CG, PIK3R2, PIK3R3, PIK3R5, PRKACB, RAET1G, RHOA, RPL13, SGCB, SHISA5, TGFB2, TRAF4, UBC, UGT2B4, WBP11, YWHAE
Column: Data_Sheet_2.xlsx-Table_S9-Unnamed_63
Caption: of DEGs is shown in Supplementary Figure S1, and all DEGs are listed in **Supplementary Table S1**  Click here for additional data file

Genes (71): ADCY3, ADCY6, ALDH3B1, ASIP, ATP5PB, ATP6V1B2, BAIAP2, BDKRB2, C1QA, C3, CACNG2, CACNG3, CAMK2B, CAMKK1, CCL24, CCL25, CCNA2, CCNB1, CCNE1, CDC42, CLDN2, CSF1R, CYCS, EREG, FGF8, GALR1, GDF6, GJA1, HLA-C, HLA-DPB1, HLA-DRA, HLA-F, HNRNPU, HSP90B1, IFNA17, IFNA4, IFNK, IL2RA, IRAK3, KIR2DL4, MAP2K1, MAPK9, MARCKS, MYL3, OR9G4, PEX7, PIK3CA, PIK3CB, PIK3CD, PIK3R1, PIK3R3, PLA2G2C, PLA2G3, PLCB4, POLR2J2, PPARG, PPID, PPP1R17, PRKACG, PTPN1, RHOA, RNF7, RPL41, SORT1, SOS2, TNXB, TUBA3C, UGT1A9, UGT2B17, UNC5D, UQCRHL
Column: Data_Sheet_2.xlsx-Table_S9-Unnamed_64
Caption: of DEGs is shown in Supplementary Figure S1, and all DEGs are listed in **Supplementary Table S1**  Click here for additional data file

Genes (73): ACSL5, ACTN2, ADCY2, ADCY7, AGPAT1, AGTR2, ALDH3B2, ARAF, ARHGEF12, ASAH1, ATP5F1A, ATP5F1E, BCL2, BIRC2, BMPR1A, BUB1, C1R, CAMK2D, CAMKK2, CANX, CCNG1, CDA, CDK6, CLDN6, CRKL, CSF3, CTNNA3, CTNNBL1, DAG1, DHDH, DHX58, FGF7, GNAI2, GNAI3, H2AC11, HLA-B, HLA-DQA1, IFNA2, IFNA21, ITGA6, ITGB8, KITLG, LAMA3, LYN, MAPK10, MET, MYH4, NCF1, OR10H5, ORC3, PDE1C, PIK3CB, PIK3CD, PIK3R2, PLA2G2C, PLA2G3, PPARD, PPP1R12A, PPP3CB, PRKACA, PRKX, PTPN11, PTPN6, RPL10, RPS6KB1, SDHD, SHH, SOS2, SRD5A2, SRGAP2, TNNT2, UGT2B15, UQCR11
Column: Data_Sheet_2.xlsx-Table_S9-Unnamed_65
Caption: of DEGs is shown in Supplementary Figure S1, and all DEGs are listed in **Supplementary Table S1**  Click here for additional data file

Genes (70): ACSL1, ACTB, ACTN3, ADCY1, ADCY5, AP4E1, ATP6V1B1, BACE1, BCL2L1, BMPR1B, C1QC, CACNG3, CALML3, CALML6, CAMK2G, CCND3, CCNE1, CDK6, COX5A, CREB3L2, CRKL, CYP3A43, CYSLTR1, FGF6, FGFR2, GNAO1, GNG4, GSTO2, GUCY1A2, HLA-DOA, HLA-DQA2, HLA-E, HNRNPK, IFNA6, IFNLR1, IL6R, IRS4, KIR2DS1, LAMA2, LAMB4, LCP2, LMO7, MYH7, MYL2, MYL9, NCK2, NT5M, OR4P4, PDCD1, PEX13, PIK3CD, PKMYT1, PLA2G2D, PLCG1, PLCG2, PRKACB, PRKCD, PRKCG, PTPN6, RAF1, RPL39, RPS6KB2, SDHB, SEMA6C, SSTR5, TBK1, TGFBR2, TLR4, UBE2U, UQCRQ
Column: Data_Sheet_2.xlsx-Table_S9-Unnamed_66
Caption: of DEGs is shown in Supplementary Figure S1, and all DEGs are listed in **Supplementary Table S1**  Click here for additional data file

Genes (69): ACSL3, ACVRL1, ARAP3, ASAP3, BCL10, BIRC2, CALML3, CCDC6, CCNB3, CCND1, CDC42, CFI, CLDN5, DUT, FGF5, FGFR4, FYN, GAB1, GALNS, GNA14, GNAQ, GNAZ, GNG3, HLA-DOB, HLA-DQB1, HTR2C, IFNA7, ITGA2, ITGA6, KIR2DL2, LPCAT2, MAP2K1, MAPK9, MC1R, MYH6, MYL3, OR2C1, PAK5, PARD6A, PEX12, PIK3CD, PLCG2, PLD1, POLA1, PPP3CA, PRKACA, PRKACG, PRKCG, PRKCH, PRKX, PTTG2, RPL11, SCD5, SDC3, SDHC, SEMA6B, SHC1, SHC2, SOCS2, SPDYA, SSTR4, STING1, TAB1, TGFB1, TGFBR1, TRA2A, UBE2Z, UGT1A9, UGT2B10
Column: Data_Sheet_2.xlsx-Table_S9-Unnamed_67
Caption: of DEGs is shown in Supplementary Figure S1, and all DEGs are listed in **Supplementary Table S1**  Click here for additional data file

Genes (72): ACOX1, ACP1, ACSL4, ACVR2B, ADCYAP1R1, AP4M1, APBB1, APC, ASAP2, ATF4, ATP6V1C1, ATP6V1G3, CDK1, CDK2, CLDN1, DNAH2, EHHADH, FGF3, FGFR3, GNAI1, GSTO2, H3C7, HLA-A, HTR2B, IFNA1, IFNA8, IFNW1, IL4, ITGA1, ITGA2, ITGB8, KIR2DL3, MAPK10, MAPK11, MAPK3, MET, MITF, MYH9, NCOA4, NFATC2, NRXN2, OR1F1, PAK3, PDE1B, PDE3A, PIK3CG, PINK1, PLA2G12A, PLA2G2C, PLA2G2D, PLCZ1, PLN, POLR3H, PPP3CB, PRKAB2, PRKAR2B, PRKCB, PRKCD, PTEN, RASGRF1, RIPK2, RPL8, SERPING1, SFN, SHC2, SNRNP200, SRC, THBS1, TNNT2, UBA7, UGT2B7, WNT3A
Column: Data_Sheet_2.xlsx-Table_S9-Unnamed_68
Caption: of DEGs is shown in Supplementary Figure S1, and all DEGs are listed in **Supplementary Table S1**  Click here for additional data file

Genes (70): ACSL3, ACVR2A, AGPAT2, ATP5PF, ATP6V0C, AZI2, CALM3, CAMK4, CCNG2, CD2, CISH, COX7B, CSF3R, DVL3, E2F1, ESPL1, FGF4, FGFR1, FOS, GNG10, HDAC1, HSPA1L, ICAM1, IFNA10, ILK, ITGA1, ITGA6, KLRC4, KRAS, LAMA2, MAP2K2, MAPK11, MASP2, MYH8, MYL2, OR1D2, PDE2A, PEX14, PI4KB, PIAS4, PIK3CG, PIK3R1, PIK3R3, PLA2G2D, PLA2G4F, PLCG1, PLCG2, PRKAB1, PRKACB, PRKCA, PRKCE, PSAPL1, PTPN1, RAB11B, RAC2, RHOA, RPL9, SEMA3D, SLC25A6, TGFB3, TLR2, TNF, TP53, TSC2, TSHR, TUBB8, UCKL1, UGT2B10, UGT2B4, VHL
Column: Data_Sheet_2.xlsx-Table_S9-Unnamed_69
Caption: of DEGs is shown in Supplementary Figure S1, and all DEGs are listed in **Supplementary Table S1**  Click here for additional data file

Genes (64): ACSL4, ACVR1, AGXT, ANAPC10, ARPC2, BAD, BCL2, BCR, CACNG5, CALM3, CAMK2A, CCND3, CDC42, CDK4, CLDN10, CLDN16, COX7A1, CSF2RA, CXCR3, CYCS, DVL2, EPHB4, FGF1, FGF14, FOS, GNAI2, GRIK1, H4C4, HSPA1B, IDUA, IFNA13, IL7, ITGA2, MYH11, NFATC1, NLRX1, OR10A4, PARD3, PDE1C, PIK3R1, PLA2G12A, PLA2G2A, PLA2G2D, PLD1, POLR2J3, PPP3CA, PRKAA2, PRKACG, PRKCQ, PTPN6, RAB11FIP5, RAPGEF1, RHOA, RPL13A, SH3BP2, SORBS1, SP1, TFDP1, TGFB2, THBD, TUBA8, UBA1, UGT2B17, UGT2B7
Column: Data_Sheet_2.xlsx-Table_S9-Unnamed_70
Caption: of DEGs is shown in Supplementary Figure S1, and all DEGs are listed in **Supplementary Table S1**  Click here for additional data file

Genes (64): ADCY3, ADSS1, BID, BMP4, CACNG4, CALML6, CAMK2B, CASK, CD37, CDC26, CDC42, CHKB, CLDN23, COX6B2, COX7A2, CSF3R, CXCR4, CYBA, EPHB6, FCGR2C, FGF17, FGF2, FYN, GNG11, GRB2, HDAC2, IDS, IFNA14, IL9, INPP5E, INS, IRAK4, IRF7, ITGA1, ITGB8, LAMC3, LYN, MAP2K2, MAPK13, MYL3, NFATC2, NFYC, OR5B3, PDGFA, PIK3CA, PIK3CG, PIK3R2, PLCG2, POLR1A, PRDX1, RAC1, RBM22, RBSN, RPL7A, SDHA, SLC2A4, TRAF6, TSHB, UBE2NL, UGT2B15, UGT2B4, UQCRHL, WNT16, ZBTB17
Column: Data_Sheet_2.xlsx-Table_S9-Unnamed_71
Caption: of DEGs is shown in Supplementary Figure S1, and all DEGs are listed in **Supplementary Table S1**  Click here for additional data file

Genes (60): ACTN2, ADA, ANAPC11, ATP5F1A, ATP6V0C, CACNA1D, CALM3, CAMK2D, CD2, CDH1, CDK1, CLCF1, CLDN8, COX4I2, COX6C, DAAM1, E2F5, ESAM, FGF16, GNAI3, GNGT1, GRIK2, H4C12, HLA-DRB1, HSP90AA1, HSPA2, IFNA16, IL7R, LYN, MADCAM1, MAP2K1, MAP2K2, MTOR, MYH10, NFATC1, OR7D2, PDGFB, PDGFRA, PECR, PIAS4, PIK3CB, PIK3CG, PISD, PLA2G12A, POLR3B, PPP1CC, PRKAA1, PRKCD, PTPN5, PTPRC, RNF125, RPS26, SEMA4D, SV2B, TCF7L1, TGFB2, TNNT2, TP53, TUBA4A, UGT2B17
Column: Data_Sheet_2.xlsx-Table_S9-Unnamed_72
Caption: of DEGs is shown in Supplementary Figure S1, and all DEGs are listed in **Supplementary Table S1**  Click here for additional data file

Genes (61): ACSL1, ACTN4, ADCY2, AGAP1, AIRE, BMP2, CAMK2D, CAMK2G, CD3D, CHD8, CLDN2, COX17, COX7A2L, COXFA4L2, CX3CL1, DSP, E2F3, ENTPD4, ENTPD8, ESPL1, FAS, FGF10, FGF21, GALC, GRIK3, HLA-DRA, HLA-DRB1, HSP90AB1, HSPA1A, IL12RB1, IL17B, IL4, KIR2DS5, KIT, MACROH2A2, MAP2K1, MAP2K7, MAPK1, MAPK3, MAPK9, MKNK1, MYL2, NECTIN2, NFYA, OR56B4, PIK3CG, PIK3R1, PLA2G4A, PLD2, PPP1CB, RPS27, SDC2, SEMA4B, SLC25A5, TCF7L1, TNC, TRAF5, TTN, UBE2J1, UGT2B15, VAV3
Column: Data_Sheet_2.xlsx-Table_S9-Unnamed_73
Caption: of DEGs is shown in Supplementary Figure S1, and all DEGs are listed in **Supplementary Table S1**  Click here for additional data file

Genes (59): ACTB, ACTG1, ACVR1C, ADCY1, ADCY4, ANAPC10, ATP5F1B, CAMK2G, CD3E, CDC27, CDH1, CGN, COL11A1, COX5A, CXCL12, DES, DFFA, DNM3, E2F2, FBXO4, FGF11, FOXO1, FRAT1, FYN, FZD3, GNGT2, GNPTG, GRAP2, GRIA4, H4C6, HLA-DRA, IL12B, IL1R2, ITPA, MAP2K3, MAPK10, MARCKSL1, NCSTN, NFYB, OCRL, OR13F1, PAK1, PAK2, PCYT1B, PEX11A, PIK3R1, PIK3R2, POLE2, PRKCG, PRKCQ, RAC1, RAC3, RPS25, SDC4, SLC25A4, SOCS2, TGFB1, TRAF3, ZMAT2
Column: Data_Sheet_2.xlsx-Table_S9-Unnamed_74
Caption: of DEGs is shown in Supplementary Figure S1, and all DEGs are listed in **Supplementary Table S1**  Click here for additional data file

Genes (54): ACOX1, ACTN1, ACTN3, ADCY3, AGAP2, ATP5PF, CACNG5, CACYBP, CASP9, CBLC, CCR10, CD38, CDC42, CLDN6, COX6B1, CTNNA3, CYCS, DVL1, E2F4, FASN, GPAT2, GRB2, GRID1, GSN, H2AZ2, HLA-F, IL13, IL5, IQGAP1, ITGA10, ITGA6, KIR3DL1, LAMC3, MAGED1, MAPK1, MAPK9, NEU1, OR13C4, PDE8A, PDGFRA, PIK3CA, PIK3R2, PLA2G5, POLR1C, PRKACA, PRPF6, RAD21, RPS29, RPS6KA2, SDC1, SEMA4F, TGFB1, TUBA1C, XCL1
Column: Data_Sheet_2.xlsx-Table_S9-Unnamed_75
Caption: of DEGs is shown in Supplementary Figure S1, and all DEGs are listed in **Supplementary Table S1**  Click here for additional data file

Genes (56): ACTN2, ADCY2, ADCY4, ARFGAP1, ATP5F1C, BUB1B, CACNA2D3, CACNG4, CALML6, CCND2, CD3G, CDK2, COL11A2, CRK, CTSB, CXCL5, DFFB, DHX16, ECI2, FGF12, GAB2, GRID2, H4C3, HRAS, IL12RB2, IRF3, KIR3DL2, LCAT, M6PR, MAPK11, MAPK13, MAPK3, MYL11, MYL9, NECTIN1, OCLN, OR13C3, OSMR, PDE9A, PHKG1, PIK3CB, PIK3CG, PIK3R2, PLA2G12B, PLCB2, POLE4, PRKACB, RCOR1, RHOA, RPLP1, RPS6KA3, SP1, TGFB3, TJP1, TRAF2, UBE2A
Column: Data_Sheet_2.xlsx-Table_S9-Unnamed_76
Caption: of DEGs is shown in Supplementary Figure S1, and all DEGs are listed in **Supplementary Table S1**  Click here for additional data file

Genes (53): ACTN3, ADCY1, ADCY3, ANAPC11, ARAP1, BAD, BMP7, CCL4L2, CCNE2, CD1B, CDC25B, CDC27, COX8A, CRLS1, CROT, CUL1, CXCR4, CYCS, F11R, GNAQ, GUSB, H4C11, HLA-E, HMMR, HSP90AB1, IKBKG, IL10, IL11RA, ITGA2, ITGA8, MAP2K1, MAP2K2, MAPK10, MC1R, NFATC2, OR2T11, PDE1B, PI4KA, PIK3CA, PIK3CD, PLA2G12B, PPP1CC, PVR, RBX1, RPS27A, RRM1, SPHK2, TJP2, TUBB1, TYRP1, U2AF1, UQCRHL, VAV3
Column: Data_Sheet_2.xlsx-Table_S9-Unnamed_77
Caption: of DEGs is shown in Supplementary Figure S1, and all DEGs are listed in **Supplementary Table S1**  Click here for additional data file

Genes (53): ACSL3, ANPEP, AP3S2, ATP6V1F, BMP8B, CACNA1C, CALR, CASP8, CDC25C, CHMP4B, CLDN5, CTNNB1, CXCL11, CYC1, CYCS, EPHB1, FGF13, GPD2, H4C2, HLA-DRB1, HUWE1, IFNA17, IL12A, INS, ITGA1, ITGB8, LAT, LYN, MAP2K1, MAPK11, MAPK13, MAPK8, NFATC1, NOX1, NUDT9, OR13C8, PIK3CB, PPP1CC, PRPF38A, PTPRC, RB1, RPLP0, RRM2, SDC2, SLC25A6, SRC, TGFBR2, TGM2, TP53, TSPO, UBB, WNT4, XCR1
Column: Data_Sheet_2.xlsx-Table_S9-Unnamed_78
Caption: of DEGs is shown in Supplementary Figure S1, and all DEGs are listed in **Supplementary Table S1**  Click here for additional data file

Genes (51): ACSL4, ARHGEF12, CACNA1C, CACNG5, CASP3, CBLC, CCNB2, CCND3, CD1C, CDK6, CLDN1, CLDN19, COX7B2, COX7C, CRKL, E2F3, EPHA8, GLA, GNG2, HLA-DMB, HLA-DPA1, HNRNPC, IFNB1, IL20, IRF9, MAP2K1, MYH7, MYL12B, NECTIN2, OR2T4, PDGFA, PHKG2, PIK3R1, PLPP3, POLD1, POLR3D, PPP1CB, PRKACG, PRKAR1A, RASGRP2, RPS28, S1PR5, SDC4, SDHA, SKP2, SOS1, TRAF1, TTN, UBE2B, WNT10A, ZFYVE9
Column: Data_Sheet_2.xlsx-Table_S9-Unnamed_79
Caption: of DEGs is shown in Supplementary Figure S1, and all DEGs are listed in **Supplementary Table S1**  Click here for additional data file

Genes (49): ACAP2, ACTB, ACTG1, ADCY2, ATP6V0A2, BAX, BMP5, CACNG4, CASP7, CD1D, CDC34, CDH1, COL5A3, CUL1, DCTN1, DDX5, E2F2, EPHB3, FASLG, GDA, GGA3, GNAS, H4C8, HLA-DPB1, IFNA17, IFNA21, IFNAR1, INHBE, LIMK2, MAP2K7, MAPK1, MAPK3, MC3R, MYH6, MYLK2, NT5C3A, OR52B6, PDGFB, PIK3CD, PIK3R2, PLA2G2A, PLCB2, PPP1CA, PRKCI, PRKN, RAC2, RHOA, RPS24, TGFBR1
Column: Data_Sheet_2.xlsx-Table_S9-Unnamed_80
Caption: of DEGs is shown in Supplementary Figure S1, and all DEGs are listed in **Supplementary Table S1**  Click here for additional data file

Genes (49): ATP1B4, ATP6V0A2, BMP6, CACNA1F, CASP3, CD1E, CDC25A, CPEB1, CXCL6, DHX8, DPYS, EPHB2, GAB1, GYS1, HLA-DMA, HLA-DQA1, HLA-DRA, HRAS, HSP90B1, IFNA6, IFNAR2, ITGA10, ITGA6, LIMK1, MAP2K2, MAP2K7, MAPK11, MC2R, MPDZ, OR3A1, PDGFRA, PIAS2, PIK3CA, PIK3CG, PLCB1, PLEKHO2, POLD2, POLR2B, PRKAG1, PRKAR2A, ROCK2, RPS9, SLC25A5, SMAD3, TCF7, THBS3, UBE2D1, UQCRB, VPS25
Column: Data_Sheet_2.xlsx-Table_S9-Unnamed_81
Caption: of DEGs is shown in Supplementary Figure S1, and all DEGs are listed in **Supplementary Table S1**  Click here for additional data file

Genes (49): ACTN4, ADCY1, ATP6V0D1, CACNA1S, CALML3, CCNE1, CD1A, COL6A6, CSNK1A1L, CXCL10, DES, DNAL1, DPYD, EFNA4, FUCA1, GABRR2, GYS2, HRAS, HSPA6, IFNA21, IFNA7, IKBKG, MAD2L2, MAP2K5, MAP2K6, MAPK1, MAPK3, MET, NECTIN1, OR2AT4, PDIA3, PIK3CB, PLA2G4A, PLCB3, PLCG1, POLE, PRKACA, PRKAR1B, PRKCI, PTEN, RAB22A, RSL24D1, SMAD4, SYK, TGFB3, TICAM2, UBA3, UQCRB, ZFYVE16
Column: Data_Sheet_2.xlsx-Table_S9-Unnamed_82
Caption: of DEGs is shown in Supplementary Figure S1, and all DEGs are listed in **Supplementary Table S1**  Click here for additional data file

Genes (47): ACTN4, ADCY4, ANAPC2, CACNA1S, CCNB1, CCNE2, CCR9, COX6A2, DHX38, EFNA3, EHD1, EXOG, GRIA3, H4C13, HLA-DOA, HLA-DQA2, IFNA6, IFNA8, IL1B, IL4, INPP5D, ITGA2, ITGA8, MAP2K3, MAPK13, MPL, MYH7, NPC2, OR3A2, PDE6B, PIK3R1, PLCB4, PLCG2, POLR2A, PRKACB, PRKCB, RAP1A, RPS23, RPS6KA2, SLC25A4, TCF7L2, TEC, TGFB3, THBS2, THBS3, TYMP, UBE2E1
Column: Data_Sheet_2.xlsx-Table_S9-Unnamed_83
Caption: of DEGs is shown in Supplementary Figure S1, and all DEGs are listed in **Supplementary Table S1**  Click here for additional data file

Genes (48): ADCY4, ATP6V0D1, CCL27, CCR2, CKS1B, CLDN15, COX6A1, COXFA4L2, GNAL, GNAQ, GSK3B, H2BC11, HLA-DOB, HLA-DQB1, HRAS, IL4R, INHBE, IRAK1, ISY1, ITGA1, LEPR, MAD2L1, MAPK9, MECOM, MYH6, OR4F15, PDE7A, PFN3, PIK3CD, PIK3CG, PIK3R3, PLA2G4D, PLCB3, PLD1, PPP1CC, PRKCG, RAC2, RALB, RAPGEF1, RPS8, SDC1, SHC2, TFDP2, TNF, TRPV1, TYROBP, UBE2E2, UMPS
Column: Data_Sheet_2.xlsx-Table_S9-Unnamed_84
Caption: of DEGs is shown in Supplementary Figure S1, and all DEGs are listed in **Supplementary Table S1**  Click here for additional data file

Genes (47): ACE, ACTN1, AIFM1, ANAPC4, ATP2B2, CACNG5, CBLB, CCL25, CD40, CD99, CLDN10, EFNB1, ENTPD4, FGF23, GRB2, GRIA2, HBEGF, HK3, IFNA10, IFNA7, IL5, INHBB, KLK3, OR4F6, PIK3R1, PIK3R2, PIK3R3, PLA2G5, PLD2, POLR2D, PPP1CA, PRKACG, PRKCA, PRKDC, PRPS1, PSME1, RALA, RAP1B, RPS21, RPS6KA3, THBS1, THBS2, UBE2D2, UCK2, UQCRH, WNT1, XAB2
Column: Data_Sheet_2.xlsx-Table_S9-Unnamed_85
Caption: of DEGs is shown in Supplementary Figure S1, and all DEGs are listed in **Supplementary Table S1**  Click here for additional data file

Genes (47): ATF4, ATP2B3, CACNG4, CBL, CCNB3, CDC20, CLDN22, DCN, EFNA5, EP300, FOXO1, GNAS, GRB2, GRIA1, H4C5, ICAM2, IFNA13, IFNA8, IL5RA, IL6, INHBC, ITCH, LIMK2, MAD2L1, MAPK1, MAPK10, MAPK13, MAPK3, NTRK1, OR1C1, PIK3CA, PIK3CG, PIK3R3, PLCB4, POLR1E, POLR2C, POLR3GL, PPP1CB, PRKCH, PSME2, PXN, RPS7, RYR3, SGSH, SNRPG, TNC, UQCRFS1
Column: Data_Sheet_2.xlsx-Table_S9-Unnamed_86
Caption: of DEGs is shown in Supplementary Figure S1, and all DEGs are listed in **Supplementary Table S1**  Click here for additional data file

Genes (45): ANAPC4, AP1M2, ARHGAP35, ATP2B4, CAV2, CDC42, CSF3R, CXCR3, DNAL4, EFNB3, FADD, GNAI3, GSK3B, GUCY1B1, H4C7, HSP90AB1, ICAM3, IFNA10, IFNA14, IFNLR1, IL6, ITK, LIMK1, MAP2K1, MAP2K2, MAPK3, MAPK7, MTNR1A, MYL11, OR4C15, PAICS, PIK3CG, PIK3R1, PIK3R2, PLPP1, PRKACA, RPL10L, RPS6KA1, SNRPE, TBK1, THBS1, TK1, UBE2D3, UQCRC2, WIF1
Column: Data_Sheet_2.xlsx-Table_S9-Unnamed_87
Caption: of DEGs is shown in Supplementary Figure S1, and all DEGs are listed in **Supplementary Table S1**  Click here for additional data file

Genes (43): ACTG1, B2M, BIRC2, CAV1, CCNE1, CD68, CLDN8, CSK, FGF18, FGFR2, GRB2, H2BW1, HLA-DRB1, IFNA13, INHBA, ITCH, LAT, LEPR, MAPK3, NT5C1A, NT5E, OR1A2, PIK3CA, PIK3CB, PIK3R2, PLCG1, PRICKLE2, PRKACB, PRKCD, PTPRF, RAC3, RPL7, RPS6KA4, SDHD, SH3GLB2, SLC25A31, SMAD2, SNRPF, SOS1, TUBB6, UQCRC1, WNT7A, YWHAQ
Column: Data_Sheet_2.xlsx-Table_S9-Unnamed_88
Caption: of DEGs is shown in Supplementary Figure S1, and all DEGs are listed in **Supplementary Table S1**  Click here for additional data file

Genes (42): APC, CASP9, CAV3, CCL4L1, CD63, CDC23, CLDN2, CXCL9, EFNB2, F11R, GRB2, GUCY1A1, H2BC21, HLA-DRA, HLA-DRB1, IFNA16, IFNG, KITLG, MAP2K1, MAP2K7, MAPK7, MTNR1B, MYL12B, NDUFB3, OR4N4, PARD6A, PIK3R1, PLA2G1B, PLCG2, PLPP2, POLR2B, PORCN, PRKACG, RAC1, RPL6, SDHB, SNRPD2, TK2, TUBB, UBE2Q1, WNT7B, YWHAQ
Column: Data_Sheet_2.xlsx-Table_S9-Unnamed_89
Caption: of DEGs is shown in Supplementary Figure S1, and all DEGs are listed in **Supplementary Table S1**  Click here for additional data file

Genes (40): ACTG2, ANAPC10, ARHGEF12, CHEK2, CHMP6, CLDN6, COL5A3, FOXO3, GLB1, GNAS, GRIN2A, HLA-DRA, IFNA14, IL2, ITK, ITPR1, KIDINS220, LEP, MAP3K2, MAPK1, MAPK3, NDUFB1, OR56B1, PIK3CB, PIK3CD, PIK3R2, PIP4K2A, PLCB2, PLCZ1, POLR3A, PRKAG3, PRKCE, RASA2, RHOA, SDHC, SNRPD3, SUFU, TNFRSF19, UPP1, WNT8A
Column: Data_Sheet_2.xlsx-Table_S9-Unnamed_90
Caption: of DEGs is shown in Supplementary Figure S1, and all DEGs are listed in **Supplementary Table S1**  Click here for additional data file

Genes (38): ABLIM2, ACTB, AGTR1, ARPC1A, CD40LG, CDC23, CLDN19, CLDN5, COX7B, COX8A, CTNNA2, CTSF, CXCR4, DES, ENTPD6, FRAT2, GRIN2B, HRAS, ITPR2, KIR2DL5A, LEP, MAPK8IP2, MC4R, NDUFB2, OR2A1, PDE6H, PIAS4, PIK3CD, PRKACA, PRKG1, RAC1, RCHY1, RPTOR, SART1, TLN1, TUBA3E, VTA1, WNT8B
Column: Data_Sheet_2.xlsx-Table_S9-Unnamed_91
Caption: of DEGs is shown in Supplementary Figure S1, and all DEGs are listed in **Supplementary Table S1**  Click here for additional data file

Genes (35): ATP2B1, AURKA, BAD, BCAR1, CLDN1, ENTPD5, EP300, GABRD, GRM5, IFNA16, IL1R2, LAMC3, MANBA, MAPK8, MYH7, NCF1, NDUFA10, OR5I1, PIK3R3, PLA2G1B, POLR2A, PPP1R3C, PRKCG, RAC1, RASGRF1, RASSF5, RNF41, RO60, SOS1, SRGAP1, SYF2, TLR3, UBE2W, VAV3, WNT2
Column: Data_Sheet_2.xlsx-Table_S9-Unnamed_92
Caption: of DEGs is shown in Supplementary Figure S1, and all DEGs are listed in **Supplementary Table S1**  Click here for additional data file

Genes (36): CALM3, CASP8, CBLC, CDK4, COL6A2, COX7A1, CRNKL1, CTNNB1, DNAJC6, EFNA2, ENTPD3, GSK3B, ICAM1, IL26, ITPR1, KIT, MAN2B1, MAP2K5, MAPK1, MAPK9, MC5R, MYH6, NDUFAB1, OR2A12, PDE6G, PIK3CG, PPP2CB, PRKACB, PRKCQ, RAPGEF1, ROCK2, SOS1, TLR4, TRIM21, WNT3, WWP1
Column: Data_Sheet_2.xlsx-Table_S9-Unnamed_93
Caption: of DEGs is shown in Supplementary Figure S1, and all DEGs are listed in **Supplementary Table S1**  Click here for additional data file

Genes (37): ADORA2A, ARF6, ASAP1, ATP6V0E2, CD70, CDKN2A, CLDN11, CLDN15, COL6A3, COX7A2, COX7C, EGFR, ENTPD1, GABRE, GNB5, H3C4, IL19, MAPK1, MAPK10, MOS, MT-ND6, NEO1, OR7D4, POLR2D, PPIL2, PPP1R3A, PPP3CB, PSAP, PTK2B, RASA1, RASGRF2, RPS6KA1, SMC3, TAB1, U2SURP, WNT16, WNT5A
Column: Data_Sheet_2.xlsx-Table_S9-Unnamed_94
Caption: of DEGs is shown in Supplementary Figure S1, and all DEGs are listed in **Supplementary Table S1**  Click here for additional data file

Genes (37): CDKN1C, CHMP1B, CLDN7, COL5A2, COX6C, CTNNB1, CTNS, DCK, DLG1, EFNA1, ELOC, FGFR4, GABRG1, H3C1, HLA-C, HNRNPA1, IL10, ITPR2, KIR2DL1, LYN, MT-ND6, NDUFA9, NT5C1B, OR9A4, PIK3R3, PLCB1, PLCG1, PPP2CA, PRKACG, PRKCZ, RAMP3, RPS6KB1, TLR1, TNFRSF11B, TRPC1, WNT3A, YWHAQ
Column: Data_Sheet_2.xlsx-Table_S9-Unnamed_95
Caption: of DEGs is shown in Supplementary Figure S1, and all DEGs are listed in **Supplementary Table S1**  Click here for additional data file

Genes (36): ATP5F1B, CDKN1B, CLDN22, COL6A1, DPYSL5, DVL3, FOS, GABRG2, H2BC18, HLA-B, HRAS, IL10RA, LEPR, LIPA, MAP2K6, MMP14, MT-ND5, MYL12B, NDUFA9, NT5C, OR5C1, PAK1, PLCB3, PLCG2, POLR2C, PPP2R1A, PPP3CA, PRPF3, PSD2, RAMP1, RPS6KB2, SLC25A31, TMSB4Y, UBE3C, VAV3, WNT6
Column: Data_Sheet_2.xlsx-Table_S9-Unnamed_96
Caption: of DEGs is shown in Supplementary Figure S1, and all DEGs are listed in **Supplementary Table S1**  Click here for additional data file

Genes (37): ACTA2, ACTG1, ADCY8, AP1S2, AQR, AR, CDKN1A, CLDN4, CXCR6, ESAM, FZD10, GABRG3, GIT1, GNAI3, GRIN1, H3C8, KIR2DS4, LAMA1, MAPK8, MAPK8IP3, MT-ND5, NDUFA7, NME7, OR4K14, PIK3CA, PIK3R1, PLCB2, PLCB4, PLD1, PRKCZ, RAC2, SEMA3A, SOS1, SRC, TLR2, UBE2J1, USP8
Column: Data_Sheet_2.xlsx-Table_S9-Unnamed_97
Caption: of DEGs is shown in Supplementary Figure S1, and all DEGs are listed in **Supplementary Table S1**  Click here for additional data file

Genes (37): ADCY9, AK3, ANAPC11, AP1M1, BCR, CD48, CDKN2D, CLDN3, CREB3L2, CRK, DNAI2, DVL2, FSHB, GABRP, GRIN2A, GRM5, H3C11, HLA-DMB, IL10RB, IRF5, ITGA9, MAP3K6, MSN, NDUFA7, NDUFA8, OR1L6, PIK3CB, PIK3R2, PPP2R1B, PRDM4, PRPF4, PSD4, RAB13, RAMP2, RELT, TSC1, UNC5C
Column: Data_Sheet_2.xlsx-Table_S9-Unnamed_98
Caption: of DEGs is shown in Supplementary Figure S1, and all DEGs are listed in **Supplementary Table S1**  Click here for additional data file

Genes (35): ACTB, ADCY6, ADCY8, ANAPC13, ARPC1A, CASP3, CCNA1, CHAD, CXCL12, ELOB, EPOR, FZD5, GABRR1, GRB2, GRIN2B, H3C6, HLA-DMA, HRAS, ITPR1, KIR2DS3, LAPTM4B, LEP, LHB, LSM3, MAPKAPK2, NDUFA8, NRP1, OR4L1, PAX8, PIK3CD, PIK3CG, POLR1H, RAC3, UQCR11, WWP1
Column: Data_Sheet_2.xlsx-Table_S9-Unnamed_99
Caption: of DEGs is shown in Supplementary Figure S1, and all DEGs are listed in **Supplementary Table S1**  Click here for additional data file

Genes (35): ADORA2B, AK7, BAIAP2, BCL10, CASP9, CCR10, CDKN2B, COX6B1, CTNNA2, FZD3, GABRB3, GSK3B, H3C3, HLA-A, HLA-C, HTRA2, IFNGR2, IFT57, IL11, IL19, IL6, MAP3K12, MAPK3, MOS, NAPSA, OR2M3, PAK4, PLA2G2C, PPP1CC, ROCK2, RYR1, SAE1, SF3B4, TCF7L1, UQCR11
Column: Data_Sheet_2.xlsx-Table_S9-Unnamed_100
Caption: of DEGs is shown in Supplementary Figure S1, and all DEGs are listed in **Supplementary Table S1**  Click here for additional data file

Genes (34): ADCY7, ADORA1, ATF4, CACNA1D, CDKN2C, CREB3L4, CXCR4, DKK1, F11R, FGFR3, GNB1, H4C1, HEXB, IL3RA, IL4, IQGAP2, ITGA4, ITPR2, LAT, LTA, MAX, MITF, NDUFA6, OR2T12, PARD6G, PIK3R1, PKMYT1, PLCB1, PPIH, PPP1CA, PSEN1, RAC1, RAP1A, UBA2
Column: Data_Sheet_2.xlsx-Table_S9-Unnamed_101
Caption: of DEGs is shown in Supplementary Figure S1, and all DEGs are listed in **Supplementary Table S1**  Click here for additional data file

Paper: PMC6799077 (part 4 of 6)
